Paper: PMC12230478
Gene lists read by software from the paper's tables and supplementary files (Rummagene). Names were converted to human gene symbols, whatever the organism studied; row order is not kept.

Column: mmc1.docx-1-Protein
Genes (87): ADAMTSL5 AGRN AGT ANXA2 APOD APOE APP ASPN BCAM BGN CAV1 CCN1 CDH13 CILP CLEC3B COL14A1 COL15A1 COL18A1 COL1A1 COL3A1 COL4A1 COL4A2 COL4A5 COL6A1 COL6A3 COLGALT1 CST3 DAG1 DCN ECM1 EGFLAM EMILIN1 ERO1A FBLN1 FBLN2 FBLN5 FBN1 FCN1 FCN2 FGF1 FKBP10 FMOD FN1 FSCN1 GLG1 GPC1 HSD17B12 HSPG2 ITGAV ITGB1 LAMA4 LAMA5 LAMB1 LAMB2 LAMC1 LGALS1 LUM MFAP2 MFAP4 MMRN2 MYO1E NID1 NID2 PARK7 PBXIP1 PHLDB1 PLG POSTN PRDX4 PRELP PXDN QSOX1 RAP1GDS1 RPSA SOD3 SPARC SPON1 TGFBI TGM2 THBS1 THBS4 TINAGL1 TNXB VCAN VTN VWA1 VWF
